Paper: PMC11665540
Gene lists read by software from the paper's tables and supplementary files (Rummagene). Names were converted to human gene symbols, whatever the organism studied; row order is not kept.

Column: main.nxml-Table_3-ICP_Target
Genes (5): BTLA ICOS TIGIT TNFRSF4 VSIR
